Paper: PMC13659703
Source: Rummagene, which extracts columns of genes from supplementary tables. Genes are given as human symbols even where the study used another organism, and not in the table's order.

Column: v1.xml-Table_1-Display_name
Genes (35): APOE, APP, BMP4, CALML5, CCL2, CD34, CD36, COL1A1, COL1A2, COL3A1, CXCL12, CXCR4, EGF, FCGR3A, FGF2, FN1, IGF1, IL1A, IL1B, ITGAM, KDR, LUM, MMP2, MMP9, NCAM1, PDGFRB, PECAM1, PPARG, PTGS2, PXDN, SPP1, THBS1, TIMP1, TLR4, VCAM1

Column: v1.xml-Table_1-Display_name_1
Genes (35): BGN, BMP2, CCR7, CD163, CD80, CDH5, COL5A1, COL5A2, COL6A1, COL6A2, CTLA4, CXCL1, CXCL10, DCN, ELN, FBN1, FGF10, FGF7, FGF9, HGF, IL18, IL7R, ITGA5, ITGB3, LOX, MMP1, MMP3, NGF, NT5E, POSTN, SERPINE1, TGFB2, THBS2, THY1, WNT5A

Column: v1.xml-Table_1-Display_name_2
Genes (34): ACE, CACNA1C, CCR2, CD28, CD33, CDH17, COL4A1, COL4A2, COL6A3, CXCR2, ENG, EPCAM, FGF13, FGFR1, IGF2, IRS1, ITGA1, LGALS3, MRC1, NES, NFKBIA, NRXN1, PRKCA, REN, SELE, SELL, SELP, SERPINA1, SPARC, TAGLN, TEK, TGFBR2, TIMP3, VIM

Column: v1.xml-Table_2-Gene_symbol
Genes (26): ACE, ALB, APC, CD4, CD8A, CDH1, CDKN2A, CFTR, COL5A1, CTSD, CYP3A4, ERBB2, GDNF, HTR2A, IFNG, IL6, INS, MIF, MUC1, NGF, PTGS2, RPS6KA3, TGFB1, TNF, TP53, TRPV1

Column: v1.xml-Table_2-Gene_symbol_1
Genes (26): ABAT, ABCC8, ADIPOQ, AKR1B10, AKR1C2, CALCA, CCK, CCKAR, CCL11, CRP, CYP2C19, EPX, GRM5, HRH2, IL10, IL13, IL1A, IL1B, IL4, IL5, LCT, LEP, PTGS1, PYY, TMPRSS2, VIP

Column: v1.xml-Table_2-Gene_symbol_2
Genes (24): ACTL6A, ATP12A, ATP4A, CCN1, CDX2, GCG, GEMIN4, GHRL, GIT2, GPT, IL17A, MLNR, MUC5B, NTS, POSTN, PPIG, RNASE2, S100A8, SST, TAC1, TFF1, TFF2, TFF3, TSLP
